Paper: PMC5411081
Source: Rummagene, which extracts columns of genes from supplementary tables. Genes are given as human symbols even where the study used another organism, and not in the table's order.

Column: pone.0175924.s013.xlsx-First_50-Unnamed_1
Caption: **S5 Table**  Targets of 23 differentially expressed miRNAs predicted in human(XLSX)  Click here for additional data file
Genes (696): AASDH, ABCB8, ABCC5, ABCC6, ABI2, ABL2, ACOX1, ACSS3, ADAM11, ADAM22, ADAMTS10, ADAMTS6, ADCY1, ADD2, ADGRA1, ADGRL3, ADM2, AGBL4, AGFG2, AGO1, AGO3, AGPS, AJAP1, AJM1, ALG10B, ANKRD11, ANKRD33B, ANKRD49, ANKRD52, AOC1, AP1M1, APC, ARFGAP1, ARHGAP26, ARHGAP32, ARHGEF12, ARID1B, ARID3A, ARIH1, ARK2C, ARL1, ARL10, ARMH4, ASTN1, ATG9A, ATOSB, ATP10D, ATP5IF1, ATP7A, ATXN3, ATXN7L1, B4GALNT2, BACE1, BCAS4, BCL9L, BLM, BMPR1A, BRAF, C1orf21, C22orf39, CA5A, CAB39L, CACNA1C, CACNA1E, CACNA1I, CACNG8, CACUL1, CAMK4, CAPN10, CAPRIN2, CBX7, CCDC120, CCDC3, CCDC80, CCDC85C, CCND2, CCNF, CDC14B, CDC34, CDH7, CDKL5, CDX1, CEMIP2, CEP250, CEP41, CEP43, CEP68, CEP95, CFAP221, CFAP299, CFLAR, CGNL1, CHDH, CHFR, CHL1, CHRM3, CHST12, CHST9, CIAO3, CLEC12B, CLIP2, CMTM6, CNKSR3, CNTN2, CNTNAP2, COG2, COL24A1, COL6A6, COPS8, CORO1B, CORO2A, COX4I1, CPSF2, CSRNP3, CUL2, CUL9, CUX1, CYB561D1, CYP20A1, CYP46A1, CYTH3, DAGLA, DBT, DCAF5, DCTN5, DCUN1D1, DDA1, DDHD1, DDX19B, DELE1, DENND11, DENND6B, DFFA, DGKI, DIS3, DISP2, DLGAP2, DNAJB6, DNAJC10, DNAL1, DNHD1, DOCK9, DR1, DRAXIN, DRC8, DUSP16, ECE1, EDA, EHD2, EHD4, EIF4E3, EIF4EBP2, ELL, ELL2, EMC10, EME2, ENAH, ENGASE, ENPP1, EPG5, EPHB2, EPN1, ESPL1, ESR2, EVC, FAAP100, FABP6, FAH, FAM135A, FAM168A, FAM204A, FAM20A, FAM217B, FAM227A, FARP1, FARP2, FBN1, FBXO25, FBXO31, FBXO32, FCAMR, FCER2, FEM1A, FER, FGD3, FGF13, FKBP9, FLG2, FLII, FLNA, FLRT2, FMN1, FMNL3, FNDC3A, FOXJ2, FOXK1, FOXO1, FRK, FRMD1, FSTL3, FXR1, FZD4, FZD6, G3BP1, GAB4, GABRE, GABRG3, GAN, GFRA1, GGA3, GIPC3, GNAI3, GNB5, GNG4, GOLGB1, GPATCH2, GPC1, GPI, GPR161, GPR37L1, GPRC5A, GRAMD1A, GREM1, GRIN1, GRIN2B, GRM5, GRSF1, GRWD1, GSK3B, GTF3C4, GUCY1A2, GYPC, H6PD, HDAC4, HDGFL3, HEMK1, HIF1AN, HIP1, HIPK2, HNRNPUL1, HOMER2, HOOK3, HPS4, HSBP1, HYCC1, IBA57, IFT54, IGF1R, IGSF3, IKZF3, IL17RA, IL17RD, IL6ST, ILDR2, INF2, INO80D, INTU, IQCE, ITGA11, ITIH5, ITM2B, ITSN1, KAT7, KBTBD12, KCNA1, KCNC1, KCNC3, KCNC4, KCNH1, KCNH5, KCNJ6, KCNK12, KCNK6, KCNQ2, KCNT1, KCTD16, KIAA1958, KIF3B, KLC1, KLF12, KLHL26, KLRD1, KMT2C, KREMEN1, KYNU, LAMC3, LHFPL5, LHX9, LIPG, LMCD1, LNPK, LOC124900286, LPAR3, LPP, LRPAP1, LRRC2, LRRK1, LTBP3, LYN, LYNX1, LYRM7, LYSMD4, MAN2B2, MAP3K13, MAPK1, MAVS, MBD3, MBNL1, MCC, MCCC1, MDM2, MDM4, MDN1, MED28, MEFV, MEGF8, METTL21A, METTL8, MGAT4C, MIB1, MIGA2, MKLN1, MKNK2, MLYCD, MMP24, MMP24OS, MNT, MORC4, MPRIP, MRPL21, MRPL42, MRPL46, MS4A4A, MTARC1, MTCL2, MTO1, MTPAP, MTR, MTX3, MUC4, MXD3, MYLK3, MYO15B, MYO1E, MYO5A, MYO9A, NALF1, NAP1L1, NARF, NATD1, NCAPD2, NCBP3, NCKAP1, NEGR1, NEIL1, NEK9, NFAM1, NFATC2, NFIA, NFIC, NGRN, NIT2, NKTR, NLGN4Y, NNAT, NOL4, NOL8, NOP9, NOS1, NOVA1, NPIPB5, NPLOC4, NQO2, NR3C1, NSD2, NT5DC3, NTRK3, NUDCD3, NUDT3, NUP155, NWD1, NXF1, OBSCN, ODF2L, ONECUT3, OPA3, OPHN1, OPRD1, ORAI2, OSBPL6, OTULIN, PANK1, PAX5, PCARE, PCDH10, PCDH9, PCNX4, PDK1, PEAK1, PEX26, PGM3, PGR, PHACTR2, PHC3, PHF24, PIGK, PITPNC1, PLCD3, PLCXD1, PLD5, PLEKHA1, PLEKHA3, PLEKHA8, PLEKHG3, PLEKHM1, PLSCR3, PLVAP, PLXDC2, PML, PNPLA2, PNPT1, POTEC, POU2F1, PPARA, PPEF2, PPIP5K2, PPP1R12B, PPP2R2B, PPP2R2D, PPP4C, PRKCA, PRKCQ, PRPF38A, PRR18, PRSS16, PSD4, PSMC1, PTCH1, PTCHD1, PTP4A2, PTPN11, PTPN23, PTPN4, PTPRT, PURB, PUS7L, PWWP3A, PZP, RAB21, RAB3B, RAD51D, RALGPS1, RALY, RANBP3, RAP1B, RASSF5, RBFOX1, RBM39, RCN2, REV1, RGMA, RGS8, RNF130, RNF215, RNF216, RNF43, RNFT2, RO60, RPAP2, RPGRIP1L, RPL14, RPL27A, RPS6KA5, RRP1B, RRP8, RSF1, RSL1D1, SACK1F, SAMD11, SAMD12, SARM1, SAYSD1, SCRT2, SDC3, SDHC, SEC14L4, SEC16B, SEC31B, SEC61A2, SEMA3A, SEMA4B, SENP8, SEPTIN3, SFMBT2, SFSWAP, SFT2D2, SGK1, SH3PXD2A, SHISA9, SHROOM3, SHROOM4, SHTN1, SIK2, SIX4, SKI, SKP1, SLAMF1, SLC12A5, SLC12A7, SLC16A2, SLC1A2, SLC24A2, SLC25A12, SLC25A35, SLC35E3, SLC39A3, SLC66A2, SLC6A17, SLC6A19, SLC6A4, SLC71A2, SLC7A9, SLC8A1, SLC8A3, SLC9D1, SLCO1A2, SLFN5, SLIT3, SLITRK5, SLX4IP, SMAD2, SMARCAD1, SMC1A, SMUG1, SNRNP70, SOX12, SPATA33, SPDYE1, SPIRE2, SPMAP2, SPRYD4, SREBF1, SRGAP1, SRRM3, ST3GAL2, ST8SIA5, STK35, STK40, STUM, STXBP4, STXBP5L, SUGT1, SUMO2, SYNJ2BP, SYT11, SYT13, SZRD1, TAB3, TAF8, TANC2, TBC1D13, TBC1D14, TBC1D31, TBC1D8B, TBL3, TBXA2R, TEK, TENT4B, TFCP2L1, TFDP2, THADA, THSD4, TIAL1, TLCD2, TM2D3, TMBIM4, TMCC1, TMCC3, TMED3, TMED8, TMEM123, TMEM154, TMEM168, TMEM192, TMEM231, TMEM255B, TMEM263, TMEM273, TMEM47, TNFRSF13C, TNFRSF25, TNFSF15, TNRC6A, TNRC6B, TOGARAM2, TOP3B, TOR1AIP2, TP53I11, TPPP, TPRG1, TRAM2, TRAPPC5, TRHDE, TRIM46, TRIM56, TRIM7, TRIM72, TRIOBP, TRMT9B, TRPM4, TSC1, TSPAN14, TTC14, TTC34, TTC7B, TTL, TUBA1B, TUBA1C, TVP23A, UBE2J1, UBE2L3, UBE2W, UBN2, UBXN2B, UGGT1, UNC5A, USB1, USP15, USP49, USP7, USP8, VTA1, VWA3B, VWA5B1, WDR26, WDR3, WDR7, WDTC1, WNT2B, WSCD1, WTIP, XKR4, XYLT1, YIPF4, YJEFN3, ZBED4, ZBTB25, ZBTB37, ZBTB39, ZBTB7A, ZBTB8A, ZBTB8B, ZC3H14, ZCCHC14, ZDHHC24, ZIK1, ZKSCAN1, ZNF107, ZNF138, ZNF207, ZNF257, ZNF26, ZNF264, ZNF268, ZNF273, ZNF275, ZNF300, ZNF317, ZNF347, ZNF362, ZNF383, ZNF385A, ZNF431, ZNF44, ZNF445, ZNF451, ZNF473, ZNF493, ZNF556, ZNF596, ZNF605, ZNF626, ZNF671, ZNF676, ZNF704, ZNF708, ZNF714, ZNF726, ZNF732, ZNF766, ZNF778, ZNF8, ZNF835, ZNF891, ZNF91, ZNF99
